Paper: PMC9378761
Source: Rummagene, which extracts columns of genes from supplementary tables. Genes are given as human symbols even where the study used another organism, and not in the table's order.

Column: 41598_2022_Article_18127.nxml--Unnamed_17
Caption: SNP microarray experiment using an Axiom array followed by imputation using 1000 Genomes Phase **3**  Features of suggestive and significant SNPs in vertical regions associated with the 5 EAFG patterns identified in the combined sample and in each individual populationACVR2ALINC00540RNF212BUSP36DPY19L3COL18A1ITPKBTCP11C15orf54MIR4525TUSC3CHST9CBLBACTL7BLINC02156LOC101927142NPAS2CABS1ZSWIM6GRK5CNTN5SH3BP4ATXN1ACCSLPLD5MGST2CACNA2D1LINC01492C11orf63CISTRMN1AADACL2CSN3HDAC9RESP18TBC1D32MMP16CTNNA3BTBD3GADL1ADAMTS2LPATAP2HLA-DQA2LINGO2MTRNR2L7ANO2FAM49AASTN2LOC101926942LOC105369486SLITRK1MTCL1
Genes (43): AADACL2 ACCSL ACTL7B ACVR2A ADAMTS2 ANO2 ASTN2 ATXN1 BTBD3 CABS1 CACNA2D1 CBLB CHST9 CNTN5 COL18A1 CSN3 CTNNA3 CYRIA DPY19L3 GADL1 GRK5 HDAC9 HLA-DQA2 ITPKB JHY LINGO2 LPA MGST2 MMP16 MN1 MTCL1 NPAS2 PLD5 RESP18 RNF212B SH3BP4 SLITRK1 TAP2 TBC1D32 TCP11 TUSC3 USP36 ZSWIM6
